Source: Rummagene, which extracts columns of genes from supplementary tables. Genes are given as human symbols even where the study used another organism, and not in the table's order.

Genes (15): CASQ2, PKP2, KCNE2, SCN10A, ANK2, SNTA1, KCNQ1, CACNA1C, TECRL, KCND3, KCNH2, RYR2, SCN5A, TRDN, FLNC
Column: v1.xml-Table_2-Gene

Paper: PMC13804285
